Source: Rummagene, which extracts columns of genes from supplementary tables. Genes are given as human symbols even where the study used another organism, and not in the table's order.

Genes (53): PREX2, STK38, PPP1R15B, KCNC4, RAB11B, ADAMTS2, MTCH1, GRIK4, NACC2, LAMTOR5, STRIP1, KCNA10, CUTA, ARHGEF12, ETNK2, C5, SRSF3, TMEM26, MDM4, PHF19, UBAC1, SV2B, ARFGEF1, PI16, PLEKHA6, RANBP3, KCNA2, BRD3, SLC6A17, FERD3L, PROK1, SLC16A4, ZNF365, TBCEL, LONP1, RAB44, SNRPE, C6orf89, PIK3C2B, AHCYL1, CAMSAP1, CPA6, KCNT1, RTKN2, WDR5, AKAP13, ADORA1, LRRN2, IRF8, REN, SOX13, PSMD5, CABCOCO1
Column: 1471-2156-12-61-S4.XLSX-Sheet1-Unnamed_4
Caption: within the window of ± 100 kb from the QTL position (bp) (Additional file **4**)  Additional file 4List of genes found within the selected window across the significant QTL positions. This file contains the names of underlying genes within the range of ± 500 Kb (Ten largest chromosomes) and ± 100 Kb (remaining chromosomes) from the projected QTL positions at the different turkey and chicken chromosomes  Click here for file

Genes (46): ANGPTL4, PI16, KCTD20, MCTP2, TLCD5, PIGT, CTNNA3, PIEZO1, RASGEF1C, CHD2, ZFPM1, RBPJL, PROK1, MVD, RANBP3, PABPC1L, KANK3, ETV7, PNPLA1, SLC1A6, RBM15, FAM174B, MSC, LAMTOR5, ARHGEF12, SLCO3A1, NDUFA7, TP53TG5, GP1BA, CLK4, TRPA1, CDT1, DBNDD2, NDUFA11, SRSF3, MATN4, RAB44, CTU2, ZC3H18, KCNS1, SLC16A4, SYS1, LRRTM3, TRIM29, STK38, TOMM34
Column: 1471-2156-12-61-S4.XLSX-Sheet1-Unnamed_12

Paper: PMC3142527
